Paper: PMC5405959
Gene lists read by software from the paper's tables and supplementary files (Rummagene). Names were converted to human gene symbols, whatever the organism studied; row order is not kept.

Column: pone.0176139.s005.xlsx-sensitization_genes_expression-S2_Table
Caption: interest for each Gene ID from S1 Table. This expression matrix is available in **S2 Table**  Expression matrix of sensitivity genes.Derived as described in Methods and Materials. All values are log2 transformed.(XLSX)  Click here for additional data file
Genes (1238): MPHOSPH9, ABCD1, ATF3, NSD1, BCL6, PIGP, HS2ST1, SLC39A6, REEP5, NXN, LARP4B, UBE2E2, IQSEC3, FRMD8, S100A13, LRIG1, RANBP17, COXFA4, IFT20, GPRC5A, PPP1R12A, SNX9, GPR20, FAAP24, CIPC, EXOC1, LIG1, DHX16, ST6GAL1, FAR1, SLC25A23, CAPN5, UIMC1, NMB, FTCD, SLC4A5, STIM1, YIPF5, MCOLN1, IFFO2, USP34, PXN, KRTAP4-1, GLI2, ACAD9, ZBTB5, ARL14, NCAPH2, ARHGAP32, DDX4, SSU72, PPP1CB, ICOSLG, EZR, PSMC3, FMNL2, EP400, LPGAT1, SNRPD1, FIG4, MSH3, VAMP8, TSFM, ANKHD1-EIF4EBP3, WIZ, TMED1, RPL19, RPLP1, PABPC5, CARMIL1, PPP2R3A, SLC25A30, PHIP, GOT2, CTCF, ZNF813, ADIPOR1, DYNC2I2, ZNF230, UNC13B, TAF1D, MRFAP1, TSPYL1, ABCA4, ZNF701, ZBTB46, CCL26, TMEM230, ELOVL6, RIOX2, ZG16B, TCF12, ANKRD1, UNC5B, H4C13, CWC27, MAST2, MBD1, ATP6V0E2, PRDM5, TPD52, RIBC1, MRPS27, SPATS2L, CPNE1, H4C11, GCNA, SBDS, KLHL28, GSS, TRIM44, MESP2, CTPS1, GPNMB, WDPCP, GABRE, JPT1, RAD23A, PRKCA, PRKAR1B, NSUN6, S100P, DPP3, MYO9A, RABL3, HELZ, NAIP, EIF2B1, MKLN1, SMAD2, NUBP2, COX5B, ACP5, ZFTA, SMARCB1, LRPPRC, GEMIN5, GNLY, ATG7, MCM8, ZCCHC2, UBXN2B, RAD54L2, PARL, EWSR1, ERGIC1, GTF2H4, RPUSD4, LIN52, H2AC12, COX8A, IL20, SCN3B, FRG2, ZFAND3, RAPGEF6, CARM1, COG5, FKTN, PIGX, HSPG2, SPSB2, NHS, ADAMTS4, EVI5, VKORC1L1, DNAJC11, PIGO, SPTY2D1, KRT83, ITPK1, PRDM2, ZNF841, ZNF544, ICA1, CDK11B, ZNF253, IRF9, ART5, EHMT1, ATP1A2, SLC9A8, ZDHHC4, ZNF273, NUP210, ZNF223, APPBP2, METTL2B, LSS, SMARCA4, IFNAR2, WDFY2, ZSCAN20, HNRNPU, ZFYVE16, RUVBL1, LAMTOR4, TAF1C, MLLT1, TNXB, FOS, ZNF432, NCBP2, MTERF2, RPF2, C1S, SLC25A44, MRPS9, FHOD1, BRSK2, IGF2R, AATF, UPF2, WRAP73, LXN, ZNF525, PLXNA3, GINS2, CCNE2, FHL2, SPIN1, RBAK, NAT10, CASP4, KANSL2, CFAP251, NVL, HBEGF, CCSAP, BLVRA, UQCR11, RGS4, STIP1, LRCH1, FEN1, SQOR, RDH10, CDCA3, H3C13, KLHL38, NANS, DLGAP3, MED22, STYX, DROSHA, RNF122, ZNF284, AARS2, ZNF684, CCDC126, YY1, DQX1, PIP5K1B, UBIAD1, LARS1, BMS1, LIN54, RACK1, ACOX2, METTL15, FAM169A, LBH, GINS4, SLAIN2, ITPKC, ZC3H11A, NDUFS4, ZFHX3, DOCK7, NPM1, RAB34, CERS6, TRMT6, ZNF738, HLCS, ANKRD13A, DHX58, PEX12, TFB2M, NCAM1, DDX5, DCAF1, HDHD5, DBR1, ABI2, FEM1B, CCNDBP1, RPS5, TRIM33, VCPKMT, MORC3, HSD17B12, ENOX1, ARHGEF7, KIAA1143, JMY, ZNF550, CDC42BPA, TRMT10A, ZNF189, ATP5MC2, MICAL1, ZNF436, REEP2, ERCC5, COG1, LIMCH1, PLIN2, HOXD3, CPPED1, ZNF143, TMX3, ATG10, RHOT2, FAM76B, B3GNT5, RWDD2A, ARHGAP19, TYW1, BLMH, QTGAL, ALPG, ROR1, HLA-E, PCNX3, MED26, ZNF197, PSMD2, RNF130, ZNF92, NDUFAF7, INCENP, KDM3A, SNRNP27, CLIC5, ATRN, CDC37L1, ECSCR, ATP6V1G1, HENMT1, PARP12, SNX29, PARP1, PCBP2, DYRK1A, NEIL2, POLR2F, STK24, TTC9C, ZNF462, EFCAB12, TOMM40, SIAH1, MED13, ASXL2, MICU1, CYFIP2, RILP, TXK, SSC4D, DICER1, RBL1, ATRX, NF1, CCDC28A, IFT172, ZMYND8, NDRG3, TBC1D15, RMND5A, SUSD4, SLC35E1, MRPS11, RAD51B, KIAA1191, DISC1, FBXO31, BMP8B, GOSR2, ASAP1, ZNF219, GLUL, PTPRH, ABTB1, ZBTB44, TRAP1, DPCD, ANKRD11, FGFR1OP2, NECAP2, MUC17, GLI4, PACS1, SLC1A7, ITPRIPL2, PPIL2, FASTKD5, PRKAR2A, TMT1A, CHMP6, XPO5, ISCU, DNAH2, METTL17, CYP2R1, EXOC6, IQGAP2, MAX, PHF13, RHOT1, AARSD1, NAGLU, UBAP2, AANAT, CDK8, CTH, MID1, TRAPPC12, H3-3A, AFG3L2, OSER1, PIK3R3, USP9X, FBXL20, TBCA, ATP6V1C1, AP3M2, DAG1, NOD2, AKAP17A, ZBTB47, PSPC1, PIGG, KCNMB3, AGRN, KDM4C, RB1CC1, ATP11B, SLX4IP, LARGE2, SSR4, MPHOSPH10, LCORL, ZNF626, UBFD1, ULBP3, TBC1D1, ROMO1, SERF1A, MGAT1, TIGD7, TMCC3, SMC6, FAM193A, TUBB3, ELP6, VAPA, BCR, CRTC2, EAPP, RGP1, PBRM1, AKIRIN1, SENP6, JOSD1, JAG1, GNPDA1, BRMS1L, CHSY1, TMBIM4, CALM2, DIAPH3, MAPKAPK2, CCDC174, SGO2, NAT1, COX19, FANCD2, TBC1D13, EPHB3, PAPOLG, IK, B3GAT2, DEXI, IFI27, BLZF1, MDN1, RPAP3, HADH, PLEKHG2, SRSF11, LCE1A, UBA52, LEAP2, DLL4, PSMC3IP, CLEC2D, ABLIM1, INTS9, C6orf62, HERC2, TST, SLC20A2, APEH, TIMM8A, UNC119, TSR3, ZRANB3, HSPA8, TPM2, HMOX2, PNRC2, CPNE7, VPS36, SLC35B4, VIPAS39, COQ6, EPOP, EIF1B, P4HA1, RAB7B, INPP5A, LONP1, GRHPR, UQCRH, SRP54, PLAAT4, RMP64, CLK3, HTT, ARMCX5, MRPS16, RPS18, NT5DC1, CCNJ, RBM14-RBM4, SAE1, VMA21, PNPLA3, ST7, FAM25A, CAVIN1, STT3B, LSM1, REXO4, PCOLCE, MANBAL, HNRNPL, APOO, NMNAT3, SH2D2A, TSC1, SGK1, GTF2E1, POMK, TSPAN4, NECAP1, WTAP, RPS29, SS18, NPRL2, FAXDC2, ITPR2, ZNF148, TCEAL5, KPTN, TFIP11, PDXK, BCL2, RCC2, RECQL, ZNF627, RIN3, TRMT2B, MXD4, GANAB, PJA1, COP1, PIGY, RNGTT, ZNF845, ZNF257, CAMK1D, ALG3, IMPDH2, NCOA2, IFFO1, NQO2, H2AC14, AHCY, POLR2A, CIDEC, PHF14, ZNF404, FDXR, PMEL, PRIM2, CLASP2, LRRC57, MRPS26, PEA15, CUL1, PGF, R3HDM1, ATL3, SLC5A11, LGTN, ADARB1, ZNFX1, RANBP3, SRSF10, COQ5, E2F5, MYSM1, OAS2, CNP, RNF34, FOXJ3, PCCA, C2CD3, STARD5, EBLN1, TUSC2, SCNM1, ACTR6, KDM5B, ZC3HC1, ABCC1, APTX, AMMECR1L, CCNJL, FAM43A, ARL16, MVB12A, LSG1, FBXL15, HINFP, WDR47, EIF1, ZNF155, RPS27, METTL13, RASA4, LONP2, SPCS1, MNT, TKT, NDST2, CD24, SUCLG2, KRT18, SUMF1, CEP128, BUB1B, EGR1, SNRNP35, PPP5C, SDE2, PACSIN3, BUD23, SPARC, H2BC17, PDGFA, CADM1, PRMT1, PBLD, NAP1L1, ZNF101, TULP4, RAD51AP1, TNFSF12, PSRC1, KLHL11, OGA, NDRG4, TPX2, PLPP7, RHBDD2, SLC10A3, OXT, DHRSX, MTHFD1, IGFL4, KLHL15, ASCL2, MYD88, PDLIM5, MAP2K5, POC5, FBXL17, SLC41A3, OGDH, NUDCD3, TEX14, EXOC4, OLA1, PPFIBP1, PLRG1, TNPO3, ATF2, ZNF320, NUDT8, TRIM35, SFR1, PRC1, CRIPT, GBX2, DDI2, BRD2, SNAI1, BACE1, MAPK9, NCOR2, CENPP, LGALS9C, DNAJC21, AGPAT5, NUMBL, IQCN, PDCD1, CHST14, TBCEL, NCOR1, PPIAL4A, PTPN9, NCOA6, LUC7L2, FANCC, FAM111A, IL22RA1, PAXBP1, SLC44A1, TUBGCP2, PGAM5, USP12, CCRL2, PHLDB2, PCSK5, BAZ1B, DEF8, BET1L, NT5C2, CASP7, ZNF234, TTBK2, GPAA1, AKAP19, CTNNBL1, SIRT1, USP40, LNX2, SLC25A35, ACVR1B, FAM81A, ITFG1, PPP1R9B, KATNIP, SKP1, TFAM, CCDC88B, NR3C1, AEBP2, CYP3A5, FNDC3B, DLG1, XPA, COX7A2L, DNAJC25, DNM2, EXT2, EPS8L1, BCL2L12, THADA, MUC13, SLC27A2, CHMP5, SUN3, POLR1C, RELT, TM7SF3, U2SURP, ELP4, RPS19, HESX1, DCUN1D5, SIPA1L1, GSKIP, EEF2K, CABYR, LRMDA, RASAL2, CLEC16A, EIF1AD, PRR11, CD74, ACACA, MIEF1, EXOC2, ROCK1, RAB20, CCNY, MROH2A, CHIC2, DEGS1, BRMS1, KIAA1549, FZD7, CCDC136, BRAP, IFI35, ENTPD8, CNNM4, ABHD5, HNRNPH2, RBM4B, TBL1XR1, SULT1A4, IPO11, GALNT2, STAMBP, SNX22, ZNF160, PUS1, BAZ2A, CDC42BPB, ZNF830, ULBP1, FANCA, EDARADD, PGBD2, TTYH3, SIGLEC16, GPD2, EIPR1, CAST, EXO5, CEP20, PODXL2, RRP8, AGO3, ANAPC1, TPD52L1, RRAGC, STK3, HERC4, EGFR, TRAPPC10, SLC29A3, KRT8, ZNF107, C1orf50, CCDC82, SMIM29, TRRAP, HUS1, MSL2, FSCN1, GAPDH, ZNF136, SLC41A1, RARA, MSANTD2, NDUFA13, APP, AQR, TOPORS, LDAF1, GPR176, PAFAH1B1, CCDC142, ZNF688, OSBPL11, ARID2, SHMT1, HSD11B2, AP2B1, SMARCC1, RABGAP1, ZFAT, ZFAND2A, MNAT1, CTPS2, BCORL1, GNAI2, PLEKHB2, POC1A, GTF2A2, MIS18BP1, LGALS7, QSER1, B3GALNT2, PARVB, TSPAN5, ZDHHC21, CYP3A7, UTP18, FLCN, ZNF816, TEFM, TRAFD1, USP7, EEF1A1, PNPT1, ARHGEF10, MLF2, PDE4D, MAFB, EMD, TXNRD2, H2AC13, KCTD9, ELMOD2, TDRD7, FKBP1B, PHLDB3, DNAJC15, MRPL22, ATXN10, NUDT4, PATZ1, POLR2G, GIGYF2, NKIRAS1, GOLGA3, MARF1, CA12, CDC42EP4, GCDH, RXRA, CAPG, FLNB, RPL36A, LCLAT1, RPL41, POTEF, CERK, SCMH1, KLC2, BLOC1S3, SLC9A1, CHI3L1, CDK5RAP1, BARD1, LYPLAL1, CIAO2A, OXNAD1, ZNF493, PRDX1, UBXN7, FTH1, SNRPF, PMS2, SETDB1, PMM2, CDC42EP1, DDT, RPS27L, ARHGAP1, COL18A1, ZUP1, CDADC1, TIMM9, AGPAT3, IKZF5, SELENOK, PPP1R14B, C1orf122, TFDP1, ADCK1, UBE3C, MIEF2, ABHD15, PLEKHG5, N4BP2L1, CEP350, DCUN1D4, KIRREL2, PTGES2, UHRF2, USP13, MTNAP1, UBB, MAP3K4, DEPDC7, PANK2, PSMD1, TRAF4, HSP90AA1, EMC4, CTR9, RRAD, CCDC186, WASF2, SYNE2, RBM6, TAF8, SDCCAG8, KLF12, HADHA, DPF2, TP53INP2, ZNF709, SNU13, PTPN2, REPIN1, CDK9, ZFP90, TMEM263, SRD5A1, WHAMM, ZPR1, TP53INP1, COA4, DOCK1, ERLEC1, UBE2D2, NARS2, DNAJB9, MNMIP1, TMED10, TAX1BP1, BIVM, SMG6, ZNF511, IFIT5, RBM22, NUP153, CD3D, GCH1, ACBD4, S100PBP, CIT, ATIC, KLHDC2, ZNHIT3, H2AC15, YY1AP1, HINT3, MRAS, RABGAP1L, EPB41L1, GAS6, MED27, SPIDR, GLS, ZNF48, MBP, UBAC2, SCRIB, WAPL, ZNF615, G3BP1, MSL1, E2F4, NUP98, SEC22B, POLR1D, COMMD1, POLD2, MYH9, C1QTNF12, NPB, RO60, HSPH1, CCT3, CDKN2D, WDR7, P4HA2, LFNG, LIPA, EAF1, SEC61B, ATOSB, MICAL3, AGFG1, ERH, RAB3IL1, ATAT1, SPTBN1, APH1A, UBL5, LPCAT1, CHRNA10, REEP3, WDR27, SLC71A1, OVGP1, MTAP, CCNK, ORC2, COX14, LAMA5, STAG3, RSBN1, MAP3K11, CCS, CREBBP, CPT1C, SLN, PAQR3, FUT8, TANGO6, SMC1A, TBL1Y, RTP4, NRP2, ICAM1, TM9SF3, ANGPTL4, RNF19B, TIMMDC1, CD68, SYNJ2, SPECC1L, ANAPC7, TRIM39-RPP21, RPL21, WASHC3, ZNF7, LRP5, HNRNPA1L2, NOMO1, AP1AR, ZFP41, PHF20, ORMDL2, FAM199X, PIP4K2B, ZNF595, NDE1, PCSK6, PRDM1, ZNF468, PRKCD, EPRS1, KATNA1, PPP1R15B, CETP, ZNF670, SMYD4, SCAI, ZNF441, OGFOD2, TRIM13, PPM1G, NEURL2, AMBRA1, TUFM, MPP7, STAT6, CHMP4C, LAMTOR3, RGS10, CDK4, POFUT3, NRIP1, WDR73, HOOK1, ANKRD36, CDKN2AIP, RAB10, VPREB3, ZMYM4, ZYX, PALLD, CCNF, HOXB4, TYW1B, MYO5C, NDUFA2, CCN1, LMBR1L, EIF4A2, ZNF561, MRPL58, PMF1, ERC1, FAM91A1, RPL12, AIG1, STOML2, MED23, SLC25A5, SPDL1, MIB1, PIH1D2, OSBPL10, RALGAPA2, SMPD3, ZNF707, DMTF1, LAMB3, PTPN11, DCTPP1, POLA1, SF3B3, OTUD6B, ATPAF1, HMGXB3, H2BC15, TRIM39, VAPB, BCAR1, BACH1, CCDC32, TSPAN9, COA1, MLYCD, GABARAPL1, TIMM10B, BAX, NPRL3, WDR24, RRN3, MBD4, LPIN2, TBL1X, RESF1, RNF181, C11orf68, OAT, H4C2, RPL3, PRKAB2, APOL2, UBALD1, ARHGEF19, GDA, CDYL, ZNF529, HMBS, KRABD5, TNIK, MYO1B, GYG1, MCM3, MTF2, NCF1

Column: pone.0176139.s004.xlsx-Sensitization_genes_unique_Tabl-S1_Table
Caption: contrast were called the Sensitization Genes. This list of Sensitization genes is available in **S1 Table**  List of sensitization genes.Official Gene Symbols of the Sensitization genes, derived as described in Method and Materials.(XLSX)  Click here for additional data file
Genes (1265): CLK3, EIF1B, CAMK1D, ERLEC1, PAXBP1, LARP4B, UBE2D2, CTNNBL1, PRDM5, CCDC30, N4BP2L1, ATP11B, FTH1, LFNG, RRP8, UBB, CWC27, PPFIBP1, METTL2B, DPF2, RGP1, JPT1, THADA, FAM111A, IKZF5, EP400, SLC39A6, BCL2L12, TBCA, SMC6, PDLIM5, RPF2, SDE2, ZFTA, LONP1, CCDC174, CTPS2, DPP3, KCTD9, ANKRD1, SUSD4, RAB3IL1, ZNF230, OGA, AP1AR, APH1A, STIM1, ATL3, ABLIM1, STAMBP, KCNMB3, GTF2A2, APTX, PSMD1, MRPS16, NDST2, FANCA, ASXL2, AFG3L2, P4HA1, VKORC1L1, G3BP1, RANBP17, ZCCHC2, UNC13B, BET1L, ANKRD13A, AMN1, PTPRH, DEFB134, ATXN10, SKP1, MUC13, IK, ST7, UBE3C, WDR27, ZNFX1, TFDP1, PSPC1, CCDC126, NDUFA13, BRD2, SUCLG2, SERF1A, EWSR1, STK3, NUBP2, TCF12, ZNF7, SNX22, AMBRA1, DNAJC25, SRSF11, USP34, PPP1CB, KRABD5, BACH1, PLIN2, RABGAP1, RAB10, BACE1, TOMM40, KRT18, NPB, CERK, MAP3K11, MAP3K4, NEIL2, REPIN1, RAB34, BLOC1S3, CCNE2, ZNF564, CPT1C, AGO3, PXN, AGRN, PTGES2, TM7SF3, CPNE7, RABGAP1L, SLC41A1, APOL2, MRFAP1, POMK, PUS1, MCM3, FOS, ECSCR, CARM1, ZNF707, MNT, FBXL17, TUBGCP2, PHIP, BLVRA, CRIPT, TPD52, ITPR2, KPTN, TMED1, NUP98, LXN, PATZ1, SLC35E1, RALGAPA2, WASF2, MLF2, AATF, DDX4, MNMIP1, UBALD1, CDK4, RNF181, VAPA, LSG1, ZNF609, UTP18, HINT3, WRAP73, UQCRH, CCNF, P4HA2, ORMDL2, ZNF816, MDN1, PPP1R12A, FANCD2, TP53INP2, RPL36A, CALM2, TUBB3, MRAS, CTCF, C11orf68, UBL5, TSPAN5, LGALS7, GNLY, GPRC5A, ATRX, ANAPC7, TDRD7, SPATS2L, EAF1, C1QTNF12, FBXO31, RBM14-RBM4, H2AC14, IQGAP2, DBR1, EDARADD, LMBR1L, POFUT3, C1orf50, GCDH, DHX58, CTH, LAMA5, SLC71A1, NPM1, EXO5, OLA1, RPS27L, MBD1, CHMP5, LRRC57, UBIAD1, TNFSF12, GOSR2, ZNF160, MTAP, PPP1R15B, RXRA, ZNF615, SMAD2, PDCD1, ZBTB5, ANKHD1-EIF4EBP3, BUD23, MAX, WAPL, PRDM2, ATF2, FRG2, OSBPL11, SQOR, FAM199X, TBL1XR1, NMB, MPHOSPH9, COL18A1, PLAAT4, NAT1, RASA4, TSPAN4, ULBP1, MYSM1, CASP4, NCBP2, KANSL2, RIN3, SLN, TBL1Y, DAG1, PHLDB3, EXOC6, KLHL28, RACK1, DHRSX, ASAP1, ZNF107, CTR9, NDUFS4, MRTFA, PCSK6, E2F4, AMMECR1L, STIP1, B3GAT2, MSL2, SLC25A35, COX7A2L, CHIC2, H3C13, STK24, ARHGEF10, PDGFA, ZNF595, CHSY1, CYP3A7, TAF1D, CERS6, TRAFD1, ZNF234, RPUSD4, SNX9, CARMIL1, SMARCA4, TTC9C, LRMDA, GNPDA1, HSPA8, BUB1B, ANKRD11, ACVR1B, PAFAH1B1, XPA, ABCA4, SULT1A4, GCNA, HOXD3, WDR24, HMBS, FHOD1, RAD51B, ZNF436, IFT172, ZMYND8, TAX1BP1, CCNY, USP7, CIDEC, FEM1B, ZNF197, SMG6, UBE2E2, SCAI, TNIK, RPAP3, PIH1D2, CUL1, SS18, FRMD8, EIF1, SNX29, IQCN, PPP2R3A, MED23, NT5DC1, ZNF684, ZSCAN20, ZFAT, SLC25A23, SCN3B, SLC9A8, MIEF2, HOXB4, SGO2, ZNF284, EPOP, GDA, EBLN1, NXN, CLASP2, FOXJ3, APEH, SBDS, PPIL2, METTL13, ATIC, EEF2K, SHMT1, VAMP8, SNAI1, ZUP1, CAPG, ZC3HC1, MRPS26, SYNE2, PAQR3, SYNJ2, STYX, HS2ST1, ATG7, SPARC, EZR, DYRK1A, H4C13, ACP5, GSS, RECQL, BAZ1B, CCDC82, GAPDH, SPECC1L, CYFIP2, CCNJL, CCDC142, ZNF627, CCRL2, PRDM1, PTPN11, ALPG, SPSB2, SLX4IP, DMTF1, YY1AP1, MTHFD1, PLRG1, DIAPH3, LPCAT1, KATNIP, RIOX2, POLR1D, NVL, LAMTOR3, MORC3, NDE1, RNF19B, KLHL15, MTNAP1, SNRNP27, PLXNA3, IRF9, GBX2, MICU1, EIF1AD, CHRNA10, EEF1A1, HLCS, H2AC15, GABARAPL1, ZNF143, ZNF701, TBC1D13, TYW1B, CAPN5, MBP, LRP5, EPHB3, AKIRIN1, RBM22, OTUD6B, DNAJC15, DEXI, SPCS1, FAXDC2, ATRN, DOCK1, KRT83, NUDCD3, CPPED1, PCSK5, ARHGEF7, MIEF1, RPL19, COMMD1, VCPKMT, NSUN6, ZNF273, SMYD4, CCS, UNC119, MYH2, EPRS1, OXT, COX8A, PTPN2, CCNK, GTF2H4, RAB7B, ENTPD8, BAZ2A, IFNAR2, ZNF845, GOLGA3, CAVIN1, SLC5A11, FUT8, LPGAT1, ZFP42, ZBTB46, GPD2, ZNF670, PSMC3IP, TMEM263, CDK5RAP1, SETDB1, PRC1, COG5, TIGD7, EPS8L1, TSFM, RPS19, PPP1R14B, TRIM50, ZNF525, HBEGF, ZFYVE16, ZFHX3, DYNC2I2, CDKN2D, LRCH1, BLZF1, REEP3, ATP6V1G1, MRPL22, RPL12, METTL17, ZNF462, ASCL2, FZD7, MAFB, USP40, PRIM2, SLC44A1, RANBP3, INCENP, ZDHHC4, MCOLN1, WDR47, LIN54, RPL41, RNF122, NUDT8, RAPGEF6, NR3C1, EVI5, TMBIM4, SIPA1L1, MPP7, SLC4A5, SLC15A3, HNRNPH2, VPS36, GANAB, PGAM5, DEPDC7, CLYBL, B3GALNT2, BLMH, ABTB1, NANS, WHAMM, RRAGC, NUP153, NCOA6, H4C2, NDUFAF7, DROSHA, USP9X, ELOVL6, ZNF529, IFFO1, ARHGAP32, AARS2, CLEC16A, MLLT1, TYW1, CDK11B, MLYCD, KIAA1191, GSKIP, RMND5A, LNX2, PSMD2, CLIC5, TRIM39, SNRNP35, CD74, YIPF5, KIAA1549, SUMF1, AP2B1, ZNF155, WDFY2, TTYH3, RPS18, HNRNPA1L2, NARS2, ZNF136, ENOX1, EIPR1, BCR, CCDC32, RSBN1, CHMP4C, REXO4, TSR3, CNNM4, HSP90AA1, TPM2, SEC61B, BRSK2, CRTC2, SFR1, SLC25A44, ARHGAP19, ZNF189, ITPKC, DLG1, FKBP1B, HELZ, DDT, IPO11, DNAJB9, IMPDH2, C2CD3, PSMC3, ARID2, KLHDC2, BRMS1L, PIGG, GAS6, OAS2, PEX12, LSS, SRP54, CCT3, CCDC88B, PCOLCE, DNAJC11, HDHD5, CENPP, ULBP3, BRMS1, FAM76B, AFG2A, ICAM1, ZRANB3, ACTR6, PIGO, KDM3A, EAPP, EGR1, C1orf122, HENMT1, SLC41A3, TANGO6, OGDH, TRMT6, TPX2, NDRG3, CREBBP, DNAH2, ANAPC1, RESF1, APP, COP1, CD3D, SLC1A7, S100A13, PRKCD, TRAPPC12, CCL26, PBLD, FEN1, TRAF4, TTBK2, PBRM1, UIMC1, LILRB3, MED26, RNGTT, ZNF219, CHI3L1, GRHPR, TCEAL5, CDK9, HERC4, AGFG1, SLC20A2, RHOT2, SGK1, HTT, LIPA, UBXN2B, ACBD4, STARD5, SRD5A1, FKTN, ATPAF1, QTGAL, RILP, TEX14, AKAP17A, NAGLU, FAM91A1, ADAMTS4, ZNF626, ZNF441, DCTPP1, ERGIC1, CDYL, REEP5, KLHL11, NQO2, TBCEL, POLR1C, ZNF148, BCAR1, TAS1R1, JAG1, SCRIB, MYO5C, ADCK1, ZNF253, RNF133, MXD4, PSRC1, ZNF830, LPIN2, RPS5, DISC1, FLNB, OR4K13, FTCD, DNAH3, RABL3, STAT6, PRDX1, PPIAL4A, HERC2, SRSF10, RPS29, PTPN9, BIVM, TPD52L1, CABYR, LIN52, PRKAR1B, GPR20, BMS1, EFCAB12, MYH13, PHF20, GALNT2, LONP2, TMX3, TAF8, NCOR2, HADH, ZNF493, ADIPOR1, DCAF1, KRT8, DLGAP3, MAP2K5, RTP4, CCSAP, LIMCH1, CD68, MPHOSPH10, CFAP251, LUC7L2, EXOC1, ABHD15, PJA1, LBH, SIAH1, CCN1, GLS, IL22RA1, CDC42EP1, ZNF813, R3HDM1, RAD54L2, NAP1L1, ACACA, MUC17, DDI2, INPP5A, CDC37L1, TMED10, SLC25A5, LRPPRC, GLI4, CYP2R1, PLEKHB2, ZBTB44, ATP5MC2, LEAP2, CEP20, TP53INP1, NMNAT3, OSBPL10, WDR7, PARP1, ANKRD36, SPIDR, SEC22B, ART5, RPLP1, SMC1A, HSPG2, RAD51AP1, EGFR, ZFP90, TIMM8A, ABCD1, ANGPTL4, FSCN1, ZNF404, NCF1, KLC2, LAMTOR4, LCLAT1, H2AC13, DCUN1D5, COX5B, CHMP6, UBAP2, HMGXB3, RGS4, ICOSLG, H3-3A, SPTY2D1, NEUROD1, NKIRAS1, PPM1G, EPB41L1, RDH10, ORC2, POLR2A, NUP210, MED13, UBFD1, PIGP, TULP4, OGFOD2, ITPK1, ZNF688, FBXL15, SLC9A1, ATAT1, MTF2, ATF3, SIRT1, MAPK9, TM9SF3, NUMBL, MRPS11, ZNF223, QSER1, ZNF544, MAST2, LCE1A, PNPT1, POLR2G, SCMH1, IQSEC3, CPNE1, BCL2, PCBP2, POLD2, RPL21, TRAP1, CDADC1, MICAL3, YY1, PLEKHG5, CADM1, AANAT, JOSD1, RB1CC1, H2BC17, GEMIN5, RHOT1, TXK, EHMT1, BMP8B, CDK8, NCOR1, TIMM10B, HNRNPL, TIMM9, SENP6, MED22, TSC1, MANBAL, SPIN1, MVB12A, ZNF709, ZNF92, ZNF738, FAM169A, ZMYM4, HSD17B12, POC1A, NRIP1, ZG16B, DLL4, IFFO2, UPF2, AHCY, SMPD3, SAE1, REEP2, ZNF257, EMC4, POTEF, GLUL, PABPC5, EMD, LDAF1, EXT2, TST, IGF2R, OXNAD1, FASTKD5, TAF1C, PEA15, MRPS9, E2F5, GABRE, MIS18BP1, DCUN1D4, GPR176, TRIM44, CDC42EP4, APPBP2, PARVB, TRIM39-RPP21, LAMB3, TSPYL1, PIGX, PODXL2, ZFP41, S100P, DICER1, GIGYF2, CIAO2A, DDX5, MSH3, MKLN1, UBAC2, MRPS27, TMEM230, CIT, CA12, UHRF2, MARF1, RNF34, CHST14, PGF, OAT, FAM43A, U2SURP, FGFR1OP2, RARA, MESP2, WIZ, CTPS1, H2BC15, PPP5C, SMARCC1, DHX16, ALG3, PHF14, MED27, IFI35, NAT10, FAM25A, OSER1, KLF12, RBM6, RIBC1, TUFM, FAM193A, PCCA, SLC29A3, RBAK, LRIG1, PARL, PHF13, NRP2, LCORL, ROR1, EXOC2, MYO9A, NBEA, ARL14, UQCR11, S100PBP, CASP7, WASHC3, FAR1, KIRREL2, TFB2M, RAD23A, PAPOLG, RO60, NPRL2, COG1, COX19, APOO, FMNL2, USP13, MBD4, CCNDBP1, MYO1B, KRTAP4-1, ZNF550, ZFAND3, HMOX2, ST6GAL1, IFIT5, ADARB1, GPNMB, PNOC, METTL15, RHBDD2, KATNA1, LGTN, ERC1, USP12, PIK3R3, ARMCX5, MROH2A, C1S, GCH1, NHS, IRGM, RNF130, MAPKAPK2, GTF2E1, IFT20, CEP350, CDKN2AIP, TNXB, ZNF511, SNRPF, ATP6V1C1, MSANTD2, ZNF561, GYG1, ZNF468, ITFG1, PMS2, CETP, GMIP, TMEM74, TMCC3, GINS2, HNRNPU, MNAT1, PRMT1, H4C11, NCAPH2, SSC4D, DEGS1, ZNF606, SH2D2A, CEP128, VPREB3, LGALS9C, UBA52, STAG3, CYP3A5, SMIM29, ARL16, WDPCP, SLC25A30, ISCU, SLC27A2, PRKAR2A, GLI2, HESX1, TBC1D1, RPL3, ATG10, RBM4B, DPCD, MCM8, CDC42BPA, TFAM, TMT1A, UBXN7, CD24, PACS1, COA1, INTS9, ZDHHC21, PCNX3, LARS1, AQR, PMF1, B3GNT5, NOMO1, GINS4, NCAM1, TBL1X, ROCK1, HUS1, SNU13, STOML2, NSD1, ABI2, PLEKHG2, FAAP24, IGFL4, SUN3, HINFP, UNC5B, AEBP2, PPP1R9B, ELMOD2, FDXR, SNRPD1, FAM81A, NCOA2, ABCC1, ICA1, PRR11, COXFA4, NECAP2, MSL1, PIGY, SIGLEC16, JMY, MIB1, ATP1A2, ZNF48, COQ6, PMEL, ZC3H11A, STT3B, CAST, DQX1, RRAD, ZYX, ZPR1, AGPAT5, TXNRD2, HOOK1, RCC2, PIP5K1B, LSM1, ZNF320, MRPL58, NPRL3, EIF2B1, HLA-E, SLAMF6, EXOC4, DEF8, SSR4, PANK2, ZNF101, SPDL1, SLC35B4, OVGP1, BCORL1, AP3M2, SLAIN2, MID1, HSD11B2, CCDC136, VIPAS39, LYPLAL1, AKAP19, PLPP7, FANCC, ELP4, POLR2F, CLEC2D, PARP12, NDUFA2, ZBTB47, BARD1, TRIM35, CIPC, BCL6, PMM2, IL20, TRAPPC10, TRMT10A, NT5C2, CDC42BPB, KLHL38, ZFAND2A, ABHD5, RASAL2, FIG4, RAB20, SELENOK, PDE4D, TRMT2B, ROMO1, PHLDB2, GNAI2, CDCA3, ITPRIPL2, TSPAN9, RBL1, VAPB, BRAP, DOCK7, KDM5B, MICAL1, GOT2, NF1, LARGE2, RGS10, NEURL2, RELT, POC5, WTAP, SPTBN1, MYH9, TBC1D15, CNP, GPAA1, ERCC5, TIMMDC1, ERH, ZNF432, LIG1, PNPLA3, TEFM, RRN3, PACSIN3, NAIP, ZNF841, MYD88, FNDC3B, SSU72, ATP6V0E2, IFI27, CCDC28A, H2AC12, PRKCA, NDRG4, HADHA, TFIP11, GRIK1, AGPAT3, ACAD9, SDCCAG8, COA4, ELP6, FBXL20, AARSD1, PDXK, MGAT1, XPO5, RMP64, FHL2, NOD2, EIF4A2, PRKAB2, ARHGEF19, TUSC2, RUVBL1, RWDD2A, NUDT4, POLA1, WDR73, RPS27, TNPO3, TKT, PALLD, TOPORS, PGBD2, AIG1, PNRC2, C6orf62, PIP4K2B, DNM2, CCDC186, HSPH1, ZNHIT3, TRIM33, KDM4C, NECAP1, ACOX2, ARHGAP1, VMA21, SMARCB1, FLCN, SCNM1, TRRAP, SLC10A3, ATOSB, BAX, COQ5, KIAA1143, DNAJC21, COX14, CCNJ, SF3B3, MTERF2, TRIM13
